Gene lists read by software from the paper's tables and supplementary files (Rummagene). Names were converted to human gene symbols, whatever the organism studied; row order is not kept.

Genes (9): C12orf57, C2, C3, C4A, C5, C6, C7, C9, SUPT20H
Column: HSR2-9-e73422-s002.docx-1-Code

Paper: PMC13700927
